Source: Rummagene, which extracts columns of genes from supplementary tables. Genes are given as human symbols even where the study used another organism, and not in the table's order.

Genes (25): FOXA1, PTEN, CDK12, BRCA1, MYC, BRCA2, MSH6, ERG, CHD1, RB1, ETV1, CTNNB1, PALB2, MLH1, MSH2, PIK3CA, PIK3CB, CDKN2A, FANCA, ETV4, TP53, ERF, BRAF, SPOP, ETV5
Column: v1.xml-Table_1-Unnamed_0

Paper: PMC8274325
